Gene lists read by software from the paper's tables and supplementary files (Rummagene). Names were converted to human gene symbols, whatever the organism studied; row order is not kept.

Genes (755): RASGRP4, CCR7, CCNC, STT3B, NCR3, GSTM4, CSF1, TRIM25, RACK1, MRC1, SLC11A1, TRIM22, IL22RA1, HPGD, LAT, IRF1, MAPK14, TNFSF4, PLEKHA1, IFI44, IL17RC, STAT3, RAB31, APBB1IP, SMAD3, IL17A, DNAJA2, HSD11B1, NFE2L2, IL11RA, TLR2, NPC2, PLCG1, IFNB1, SMAD5, LIF, CYSTM1, IL7, TGFBR2, XAF1, BCL2L1, CSF3R, IL34, IL22, AIF1, TRAF2, CXCR6, PLAUR, IL18BP, CCL16, CRP, CCL1, CCR9, CCR6, HLA-E, IL6R, CTSW, FCGR2A, TANK, IFNA5, TGFB1, IRF4, DDAH2, TLR7, CCRL2, PLAT, PDCD1LG2, VAMP3, HMGB1, MTOR, DEFA4, ITGB7, RIPK1, TIMP2, ACSL4, CCR4, TLR8, ITGAX, CX3CR1, CALM1, CDH1, CD4, UBA52, KPNB1, JAK2, CXCR1, SUGT1, SIGLEC5, ACKR3, LILRA3, CCL18, HMOX1, KIR2DL3, ITK, DTX3L, RPS6KB1, BECN1, TRAM1, CD80, ATG4A, JUNB, PTK2B, CD19, IL9, LTA4H, TRIM5, RAF1, VEGFA, FYN, ACSL1, NFKB2, TLR5, CCR1, IL27RA, C5AR1, LANCL1, IL2RA, CASP3, NFATC4, IFNAR1, IL4R, APEX1, TRIM33, GNLY, ALOX12, PIK3R4, AHR, CTSG, CD247, RNF31, FAS, ALOX5AP, ATP6AP2, ADGRG3, NEU1, FURIN, PIK3CD, ITLN1, LAMP1, NFKB1, PFKFB3, IKBKB, CCL23, CXCL1, GUCY1B1, TCL1A, IL36G, TYROBP, IL11, CHUK, CR1, GZMA, CD3D, CRK, SCARB2, AGT, AP1S2, CD1E, PLEK, CCL20, CREBBP, ICOSLG, IL21R, LRG1, MCL1, CCL2, PRKCQ, CSF2RA, MAP2K2, CD209, STAT5A, TAP1, ALOX15, RELB, IL24, ITGAL, ATF2, IL12RB1, EIF3F, KRAS, APP, MAFB, ISG15, PLIN4, IGFBP7, IL18RAP, KLRB1, UBE2N, ALOX5, AKT3, TLR3, XCR1, BATF, GSK3B, IL22RA2, MSRA, HAVCR2, EVL, TNFSF10, FPR1, NGLY1, MT2A, PSMB10, GAB2, HLA-C, ITGAE, SP1, IL15RA, GZMB, THOP1, IFNA6, NLRP3, IRF3, MAPKAPK2, TBX21, ATP6V0D1, JAML, TBXAS1, IL36B, IFIT1, NT5E, PLG, CD79B, TNFRSF10B, THBS1, HLA-DQA1, EOMES, RASGRP1, TMEM140, PRDM1, ULK1, HLA-DMB, STING1, IFITM1, NEO1, NCF1, CD22, IL2RB, FOXO1, IL31, RUNX3, HLA-DOB, LTF, CGAS, F5, WAS, CCL25, BDKRB2, C2, TIFA, STAT5B, IL18, IL17RE, TNFSF13B, IRAK4, P2RX7, PIK3R5, BLK, HLA-DPA1, TRAF6, IL12A, LCP1, TLR4, CXCL3, ATG13, HLX, SIGIRR, STAT4, PPIA, JAK1, LITAF, TLN1, IL36A, BCL6, EIF2AK3, CCL22, LTC4S, IL37, CXCL12, IRF9, IL26, IFNA8, RPS6KA1, CCR10, PSMB8, ZAP70, ITGB2, PLAU, IRAK3, VWF, PIK3CG, NFATC3, CBFB, IL17RD, IL1A, LAG3, IL1R2, CD3G, IFI35, TNFRSF25, SOD1, IFNG, IFNLR1, LGALS3, LIMK2, IL25, CXCL5, IL13RA1, SELL, IFNL4, SP100, IL7R, MS4A7, FCAR, HLA-A, IFNL1, PIK3CA, VSIR, IL17D, AIM2, ENTPD1, CXCL14, STAT6, PTGS2, IL10, SPIB, SEM1, ATG12, SOD2, CEACAM3, TNFSF18, AP1G1, SAMHD1, CD244, ATM, IL2, PELI2, GLB1, ALPL, SOCS3, ETS1, CD79A, LCP2, ANPEP, IL18R1, IFIT3, CYP2E1, IL17RB, NFATC2, MS4A1, IL1B, CBLB, RBPJ, FOXP3, CSF1R, STRAP, NCR1, SERPINA1, IFI27, LTB, IL20RA, TMPRSS2, CXCL13, MYD88, CCL11, TRAF3, MAPK1, CCR5, MAP3K1, IL12B, FPR2, IL16, CASP5, HAMP, ATG10, IL5, LEF1, TRIM21, MKNK1, NTNG2, GADD45B, IL9R, NOX1, ACVR1, CCL26, APOBEC3G, IFIH1, IKBKG, CX3CL1, CXCR4, CDK4, MARCKS, HCK, CCL17, IL31RA, AKT2, SLC2A3, DERL1, CXCL16, CASP8, VRK3, NFAT5, ELANE, BCL2, IFNAR2, TLR9, PRF1, RIPK3, TCN2, KLRD1, NKG7, LTBR, ADGRE5, IFI16, GBP4, HLA-DMA, TNFRSF18, TPP1, OASL, VCAM1, SELENOS, IL27, HCST, CARD16, MS4A4A, MAP2K4, IL23R, IL19, RELA, IL1RAPL1, CD36, IL20RB, CD27, ITPR3, GK, CXCR2, LCN2, CARD11, MIF, PIK3C3, LRRK2, IL2RG, IL38, IFNGR2, CD38, ATP6V1B2, PAK1, PXN, TCIRG1, TNFRSF9, KDM6B, FCGRT, BNIP3, DDOST, HLA-DQB1, CD44, IL33R, ULK2, MLKL, FGR, IFNA2, CTSZ, GZMH, DDX5, CSF3, SSR1, CASP4, GBA1, HERC5, TXNIP, SPI1, TNFSF9, MAP1LC3A, RPS6KA3, GBP1, C5, NRAS, LAMP2, CCR2, ATF4, CTSA, RB1CC1, OAS2, DYSF, IL17F, FCRL4, CD40, PIK3R3, NCF2, HK3, ICAM3, RAC2, MAPK9, TRIM6, RNF135, MVP, FOS, GLA, REL, NOTCH1, CCL19, TNF, IL3, PARP1, TGFB3, ICOS, TAB1, MAF, LAMP3, CFLAR, TBK1, NLRC4, PARP9, RNF114, IKBKE, TOLLIP, IL1RAP, CD8A, PRKCSH, PTGER4, IL17C, TCF7, TGFB2, FCRL2, CBL, ACKR2, PSTPIP1, MARCO, IL17RA, CCL24, NOD2, CD276, ACKR4, NFATC1, XBP1, CSF2, IFIT2, LDHB, TNFRSF1A, PLCG2, HDC, GBP5, GNS, CCR3, DDIT3, OAS1, RAB7A, MAP3K5, PECAM1, CCL5, HLA-DRA, CCL8, CXCL8, PNOC, CXCR5, CXCL2, EGLN1, MX1, IL17B, S100A12, JUN, TAB2, ACSL3, PTPRC, IL13RA2, IFNK, NLRC5, KIR2DL1, HSP90B1, IL15, SELE, CD69, IL21, PDHB, NOS2, MAP3K3, TYK2, CD84, MAP2K3, CAP1, IL36R, C3, PRKCD, TLR6, ATG3, IL32, CCL13, CD70, CSF2RB, PSEN1, MME, IL1RN, C3AR1, MAPK13, TLR1, CD59, IL20, TRIM56, CTLA4, IL13, BDKRB1, CXCL10, CEBPB, GUCY1A1, SIRPA, GATA3, KLRK1, LILRB2, CCL14, IL36RN, MDFIC, RIPK2, ACOX1, CTSL, CD8B, HLA-B, EBI3, STAT2, CD81, AP1M1, NDUFS8, NLRP1, RAB5C, EPHX2, NAMPT, CXCL9, OAS3, CTSS, RGMA, WIPI1, IL12RB2, LCK, IDO1, LILRA5, IL4, EIF2AK2, GBP2, CD3E, SMAD4, CD14, TRAT1, MYC, SH2D1A, C1QBP, IFI6, CCL21, FASLG, MAP3K7, CD163, IFNW1, PYCARD, BPI, PTPN6, CXCL11, TAP2, MS4A2, CASP10, DHX58, RHOG, IL5RA, RIGI, TIGIT, KLRC1, ITGAM, ADORA2A, LAT2, SYK, LYN, BCR, PSAP, IL3RA, CUL1, CD68, ALPK1, CD40LG, BCL3, MAPK8, PTPN4, MAP3K8, PRKCA, PTGER2, CPA3, OS9, SOCS1, UBE2L6, MAP2K7, IL10RB, ZBP1, IRF7, ARRB2, MEFV, HSP90AA1, ATF6, RSAD2, CCL28, FBXO6, TNFRSF17, CXCL6, IL6, CCL27, IL1R1, AKT1, HLA-DPB1, STAT1, IL6ST, IFITM2, PRCP, PDCD1, PIK3R6, CCL7, ACE, IL33, APOL6, PELI1, LILRA6, TXK, PIK3CB, IL23A, IRAK1, CD86, CD274, CD28, OSM, ATG7, BST2, IFITM3, GCA, CD2, ERN1, RBCK1, CCL15, NAE1, TNFRSF4, CD6, SORT1, JAK3, YWHAQ, IL10RA, CCR8, GPX7, TXN, RNASEL, CASP1, MAVS, CXCR3, MGAM, DNAJC10, CXCL17, IL1RAPL2, NCF4, PSMB9, PANX1, ADAR, DIABLO, HSP90AB1
Column: np3c00159_si_002.xlsx-A-MPV-Supplmentary_File_2_A-D_Fold-change_of_genes_for_each_treatment_condition; np3c00159_si_002.xlsx-B-Fang-gene_name; np3c00159_si_002.xlsx-C-F18-gene_name; np3c00159_si_002.xlsx-D-tetra-gene_name
Caption: np3c00159_si_002.xlsx

Paper: PMC10108733
